Source: Rummagene, which extracts columns of genes from supplementary tables. Genes are given as human symbols even where the study used another organism, and not in the table's order.

Genes (7): SRY SOX17 MEF2A SOX9 RUNX1 YY1 HOXA3
Column: v1.xml-Table_1-Transcriptionfactor; v1.xml-Table_2-Transcription_factor

Paper: PMC3467001
